Gene lists read by software from the paper's tables and supplementary files (Rummagene). Names were converted to human gene symbols, whatever the organism studied; row order is not kept.

Genes (9): GAPDH TBP LZTS3 SNAI1 TSPYL2 FOS LTB4R LY6G5B NR4A2
Column: LSA-2023-02328_TableS7.xlsx-Sheet1-Gene

Paper: PMC10761554
